Source: Rummagene, which extracts columns of genes from supplementary tables. Genes are given as human symbols even where the study used another organism, and not in the table's order.

Genes (25): ACKR1, CDH13, CDH5, CX3CR1, CXCL11, GATA3, GNLY, IFNG, KLF4, KLRF1, MALL, PECAM1, PLA1A, ROBO4, RPS6, RPS6KB1, SELE, SH2D1B, SOX7, TBX21, TEK, THBD, TNF, TRIB1, VWF
Column: sj-docx-2-cll-10.1177_0963689721995458.docx-0-Table_S2_Potential_diagnostic_and_prognostic_molecular_biomarkers_of_ABMR
Caption: Supplemental Material, sj-docx-2-cll-10.1177_0963689721995458 - The Immune Cell Landscape in Renal Allografts  Click here for additional data file

Genes (28): ACKR1, APOBEC3A, CAV1, CCL4, CDH13, CDH5, CETP, CRHBP, CX3CR1, CXCL10, CXCL11, ECSCR, EVA1C, FGFBP2, GNG11, GNLY, KLF4, MEOX1, PALMD, PLA1A, RAMP3, RAPGEF5, ROBO4, SOST, SOX7, TRD, TSPAN1, VWF
Column: sj-docx-2-cll-10.1177_0963689721995458.docx-0-Table_S2_Potential_diagnostic_and_prognostic_molecular_biomarkers_of_ABMR_1
Caption: Supplemental Material, sj-docx-2-cll-10.1177_0963689721995458 - The Immune Cell Landscape in Renal Allografts  Click here for additional data file

Genes (70): ACKR1, ACVRL1, ADGRL4, AGR2, AGR3, ANXA1, APOBEC3A, CAV1, CCL3, CD160, CD55, CD59, CDH13, CDH5, CFLAR, COL13A1, CX3CL1, ECSCR, EMP3, ENG, ERG, EVA1C, FCGR3A, FGFBP2, GNG11, GNLY, HEG1, HSPA12B, HYAL2, ICAM2, IER5, IFI27, IL18RAP, KLF2, KLRF1, LAYN, LDLR, LHX6, LST1, MALL, MCAM, MEOX1, MMRN2, MYBL1, NOS3, NPDC1, PALMD, PECAM1, PGM5, PLA1A, PPM1F, RAMP3, RAPGEF5, RASIP1, RASSF9, RHOJ, ROBO4, S1PR1, S1PR5, SDR16C5, SELP, SH2D1B, SOX7, TEK, TFF3, THBD, TM4SF1, TM4SF18, VEGFC, VWF
Column: sj-docx-2-cll-10.1177_0963689721995458.docx-0-Table_S2_Potential_diagnostic_and_prognostic_molecular_biomarkers_of_ABMR_2
Caption: Supplemental Material, sj-docx-2-cll-10.1177_0963689721995458 - The Immune Cell Landscape in Renal Allografts  Click here for additional data file

Genes (10): ACKR1, CDH5, CX3CR1, FGFBP2, GNLY, KLRF1, PECAM1, SH2D1B, SOX7, VWF
Column: sj-docx-2-cll-10.1177_0963689721995458.docx-0-Table_S2_Potential_diagnostic_and_prognostic_molecular_biomarkers_of_ABMR_3
Caption: Supplemental Material, sj-docx-2-cll-10.1177_0963689721995458 - The Immune Cell Landscape in Renal Allografts  Click here for additional data file

Genes (46): ADAMDEC1, AIM2, ANKRD22, AOAH, APOL2, BTLA, CALHM6, CD274, CD28, CD3D, CD72, CD84, CD86, CD8B, CD96, CTLA4, CXCR6, DUSP2, EZH2, FGD2, GBP5, GIMAP5, ICOS, IFI30, IFNG, IL12RB1, IL18BP, IL21R, LAG3, LAP3, LCP2, MYB, PHEX, PLAAT4, PSME2, PSTPIP1, PTPN7, SH2D1A, SIRPG, SLA, SLAMF8, SP140, ST8SIA4, TAP1, TIGIT, TNFSF8
Column: sj-docx-4-cll-10.1177_0963689721995458.docx-0-Table_S4_Potential_diagnostic_and_prognostic_molecular_biomarkers_of_TCMR
Caption: Supplemental Material, sj-docx-4-cll-10.1177_0963689721995458 - The Immune Cell Landscape in Renal Allografts  Click here for additional data file

Genes (27): ADAMDEC1, ANKRD22, BTLA, CD274, CD28, CD72, CD8A, CD96, CXCL13, IFNG, IKZF3, IL12RB1, IL21R, LAG3, OR2I1, PLA2G2D, PTPN7, SCML4, SH2D1A, SIRPB2, SLA, SLAMF8, SP140, TIGIT, TNFSF8, TOX2, TRAT1
Column: sj-docx-4-cll-10.1177_0963689721995458.docx-0-Table_S4_Potential_diagnostic_and_prognostic_molecular_biomarkers_of_TCMR_1
Caption: Supplemental Material, sj-docx-4-cll-10.1177_0963689721995458 - The Immune Cell Landscape in Renal Allografts  Click here for additional data file

Genes (48): ADAMDEC1, AIM2, ANKRD22, AOAH, APOL2, BTLA, CALHM6, CD274, CD28, CD3D, CD72, CD84, CD86, CD8A, CD8B, CD96, CTLA4, CXCR6, DUSP2, EZH2, FGD2, GBP5, GIMAP5, ICOS, IFI30, IFNG, IL12RB1, IL18BP, IL21R, LAG3, LAIR1, LAP3, LCP2, MYB, PHEX, PLAAT4, PSME2, PSTPIP1, PTPN7, SH2D1A, SIRPG, SLA, SLAMF8, SP140, ST8SIA4, TAP1, TIGIT, TNFSF8
Column: sj-docx-4-cll-10.1177_0963689721995458.docx-0-Table_S4_Potential_diagnostic_and_prognostic_molecular_biomarkers_of_TCMR_2
Caption: Supplemental Material, sj-docx-4-cll-10.1177_0963689721995458 - The Immune Cell Landscape in Renal Allografts  Click here for additional data file

Genes (8): BCL2, CD4, CXCL10, CXCL9, GZMB, IL33R, IL4, WARS1
Column: sj-docx-4-cll-10.1177_0963689721995458.docx-0-Table_S4_Potential_diagnostic_and_prognostic_molecular_biomarkers_of_TCMR_3
Caption: Supplemental Material, sj-docx-4-cll-10.1177_0963689721995458 - The Immune Cell Landscape in Renal Allografts  Click here for additional data file

Genes (18): ADAMDEC1, ANKRD22, BTLA, CD28, CD72, CD96, ID1, IFNG, IL12RB1, IL21R, LAG3, PTPN7, SH2D1A, SLA, SLAMF8, SP140L, TIGIT, TNFSF8
Column: sj-docx-5-cll-10.1177_0963689721995458.docx-0-Table_S5_The_expression_of_TCMR_genes_in_GSE98320
Caption: Supplemental Material, sj-docx-5-cll-10.1177_0963689721995458 - The Immune Cell Landscape in Renal Allografts  Click here for additional data file

Genes (15): CAV1, CDH13, CDH5, CX3CR1, FGFBP2, GNLY, ID1, KLRF1, PALMD, PECAM1, PLA1A, ROBO4, SH2D1B, SOX7, VWF
Column: sj-docx-3-cll-10.1177_0963689721995458.docx-0-Table_S3_The_expression_of_ABMR_genes_in_GSE98320
Caption: Supplemental Material, sj-docx-3-cll-10.1177_0963689721995458 - The Immune Cell Landscape in Renal Allografts  Click here for additional data file

Paper: PMC7894583
